Paper: PMC11900078
Source: Rummagene, which extracts columns of genes from supplementary tables. Genes are given as human symbols even where the study used another organism, and not in the table's order.

Column: ijms-26-02252.nxml-Table_1-Gene_Name
Genes (14): BAX, BCL2, CCL17, CCL22, CD274, CXCL8, EGF, EGFR, FGF2, MMP9, PDGFA, STAT3, TGFBR1, TGFBR2
